Source: Rummagene, which extracts columns of genes from supplementary tables. Genes are given as human symbols even where the study used another organism, and not in the table's order.

Genes (20): AR, DRD1, DRD2, DRD3, DRD4, HTR1A, HTR1B, HTR1D, HTR1F, HTR2A, HTR2B, HTR2C, HTR3A, HTR6, HTR7, KCNH2, PTGER2, SLC6A2, SLC6A3, SLC6A4
Column: bbaa379.nxml--Common_name

Paper: PMC7929379
